Source: Rummagene, which extracts columns of genes from supplementary tables. Genes are given as human symbols even where the study used another organism, and not in the table's order.

Genes (32): TRAF6, CCL5, LBP, DMBT1, CASP1, IL12A, PYCARD, CXCL2, RIPK1, CRP, IL18, XIAP, NOD1, NOD2, IL12B, NFKB1, BIRC3, LY96, CAMP, HSP90AA1, IRAK3, BPI, MAP2K4, MAPK14, MAPK8, IKBKB, SLPI, MPO, AKT1, NFKBIA, NAIP, CCL3
Column: 12865_2016_Article_185.nxml--Gene_Symbol
Caption: mucosal immune response, was up-regulated. The up-regulation of IRF5 was significant (p < 0.05, 14.**3**)  Up-regulated genes in primary human gingival keratinocytes 24 h of infection with membrane fractions of P. gingivalis W83IRAK3IRF5*TRAF6HSP90AA1NOD1NOD2XIAPNAIPBIRC3IKBKBNFKB1NFKBIAMAP2K4MAPK14MAPK8CRPLBPLY96AKT1CCL3CCL5CXCL2IL-12AIL-12BIL18CASP1PYCARDRIPK1BPICAMPMPOSLPIDMBT1

Paper: PMC5217430
